Paper: PMC13732556
Gene lists read by software from the paper's tables and supplementary files (Rummagene). Names were converted to human gene symbols, whatever the organism studied; row order is not kept.

Column: v1.xml-TABLE_6-Formula; v1.xml-TABLE_7-Formula; v1.xml-TABLE_8-Formula
Genes (6): ATP5PF F2 F3 F5 F7 F8
